Paper: PMC11469962 (part 3 of 3)
Source: Rummagene, which extracts columns of genes from supplementary tables. Genes are given as human symbols even where the study used another organism, and not in the table's order.

Column: 41556_2024_1487_MOESM4_ESM.xlsx-S3_RA_Human_gastruloids_96hrs-gene; 41556_2024_1487_MOESM5_ESM.xlsx-S3_RA_Human_gastruloids_96hrs-gene
Genes (1434): ABCE1, ABHD17A, ABLIM1, ABRACL, ACAT2, ACBD3, ACLY, ACP1, ACSL4, ACSS3, ACTB, ACTG1, ACTN1, ACTR8, ADA, ADAMTS1, ADAMTS6, ADAMTS9, ADGRL4, ADH5, ADI1, ADISSP, ADSL, AFDN, AFF3, AHDC1, AKAP12, AKIRIN1, AKR1A1, ALCAM, ALDH18A1, ALDH1A2, ALDH2, ALKAL2, ALKBH2, ALPL, ALS2, ALYREF, AMD1, AMOT, ANAPC11, ANK3, ANKRD39, ANOS1, ANP32A, ANP32B, ANP32E, ANTXR1, ANTXR2, ANXA2, ANXA5, ANXA6, AP1S2, AP2M1, AP2S1, APCDD1, APEX1, APLNR, APLP1, APOC1, APOE, APP, APRT, ARF1, ARF3, ARF4, ARFGAP3, ARGLU1, ARHGAP10, ARHGAP28, ARHGAP29, ARHGAP33, ARHGDIA, ARHGEF26, ARID2, ARID3A, ARID3B, ARID5B, ARL2, ARL4A, ARL4C, ARL6IP4, ARL6IP6, ARMC2, ARMH4, ARPC1A, ARPC1B, ARPC2, ARPC3, ARPC5, ARPC5L, ARPP19, ASPH, ASRGL1, ASXL3, ATF7IP2, ATIC, AURKA, AURKAIP1, AURKB, AVL9, AZIN1, B2M, B3GAT3, B4GALT2, BAALC, BACC1, BACE2, BACH1, BAG1, BANF1, BASP1, BAX, BAZ1A, BBLN, BCAT1, BCL2L12, BEX1, BEX2, BIRC5, BKGD, BMP4, BMP5, BNC2, BOC, BOD1, BSG, BST2, BTF3, BUD23, BUD31, BYSL, BZW1, BZW2, C11orf58, C12orf57, C19orf53, C1GALT1, C1QBP, C1QTNF4, C1orf52, C22orf39, C3orf52, C8orf76, CA4, CAB39, CACYBP, CADM1, CALD1, CALM1, CALM2, CALM3, CAMK2N1, CAMTA1, CAPNS1, CAPRIN1, CAPZB, CARHSP1, CASP7, CASP8AP2, CAST, CBX1, CBX3, CBX5, CCS, CCT2, CCT3, CCT4, CCT5, CCT6A, CCT7, CD24, CD47, CD59, CD63, CD74, CD82, CDH11, CDH2, CDH6, CDON, CDV3, CDX1, CDX2, CELSR2, CEMIP2, CEP63, CERS6, CFDP1, CFL1, CHAF1A, CHCHD10, CHD7, CHMP1B, CHST12, CIAO2B, CITED2, CLCN5, CLDN11, CLGN, CLIC1, CLIC4, CLINT1, CLNS1A, CLSPN, CLTA, CMC1, CMSS1, CNIH2, CNIH4, CNKSR3, CNN3, CNPY2, CNTFR, CNTNAP2, CNTNAP3B, CNTNAP4, COA1, COA4, COL11A1, COL14A1, COL18A1, COL1A1, COL1A2, COL2A1, COL3A1, COL4A1, COL4A2, COL4A5, COL4A6, COL5A2, COL6A3, COLEC12, COMMD1, COP1, COPE, COPS3, COPS6, COPS8, COTL1, COX4I1, COX5A, COX5B, COX6A1, COX6B1, COX6C, COX7A2, COX7A2L, COX7B, COX7C, COX8A, COXFA4, CPE, CRABP2, CREB3L2, CRMP1, CSRP2, CST3, CSTB, CTBP1, CTHRC1, CTNNAL1, CTNNBIP1, CTTNBP2, CTXN1, CUTA, CWC15, CXADR, CXCR4, CXXC5, CYBA, CYC1, CYCS, CYP26A1, CYP51A1, CYRIB, DAAM1, DAB2, DACH1, DACT1, DAD1, DAZAP1, DBF4, DBI, DCTPP1, DCUN1D5, DCX, DDR2, DDX18, DDX21, DDX39B, DDX46, DDX49, DDX5, DEK, DENND10, DENND5B, DEPDC1, DGUOK, DHCR24, DHFR, DHRS3, DHRS7, DHX36, DIAPH1, DIMT1, DLK1, DMAC1, DMD, DNAJA1, DNAJA2, DNAJC8, DNAJC9, DNMT1, DPY30, DPYSL2, DPYSL4, DPYSL5, DRAP1, DRAXIN, DSC2, DSG2, DSP, DSTN, DTYMK, DUSP6, DUT, DYNC1LI1, DYNLL1, DYNLRB1, EBP, EBPL, ECHDC1, ECHS1, ECI2, EDEM3, EDF1, EDIL3, EDNRB, EEF1B2, EFNB2, EID1, EIF1, EIF1AX, EIF2AK1, EIF2B3, EIF2S2, EIF3A, EIF3B, EIF3E, EIF3F, EIF3G, EIF3I, EIF3K, EIF3M, EIF4A1, EIF4A3, EIF4B, EIF4EBP1, EIF4G2, EIF5, EIF5A, EIF5B, EIF6, ELOB, ELOC, EMC3, EMP2, EMX2, ENC1, ENO1, ENY2, EPB41L2, EPB41L3, EPHA7, ERH, ETF1, ETFA, ETFB, ETS2, ETV5, EVA1B, EXOC5, EXOSC3, EXOSC8, FABP5, FABP7, FADS1, FAM114A2, FAM117A, FAM133B, FAM13B, FAM171B, FAM89A, FASN, FAT3, FBL, FBLN1, FBN2, FBXW8, FDFT1, FDPS, FEZ1, FEZ2, FGF18, FGFBP3, FGFR1, FHOD3, FIBP, FKBP1A, FKBP3, FKBP4, FLNB, FLRT2, FLRT3, FLT1, FMC1, FNDC5, FOXC1, FOXC2, FOXD1, FOXP1, FREM1, FREM2, FRMD4B, FRMD6, FRRS1L, FSCN1, FST, FSTL1, FTH1, FTL, FUBP1, FUNDC1, FUNDC2, FXR1, FXYD6, FZD10, FZD2, FZD3, FZD7, G0S2, G6PC3, GABARAP, GADD45GIP1, GAPDH, GAS1, GATA3, GCC2, GCSH, GDF10, GDNF, GGCT, GINS1, GINS2, GJA1, GJC1, GLO1, GLRX2, GLT8D1, GLTP, GLUD1, GLUL, GMNN, GMPS, GNAI2, GNAI3, GNAS, GNB1, GNG11, GNG5, GOLGA4, GOLIM4, GOT1, GPATCH4, GPC3, GPC6, GPR107, GPX4, GREB1L, GREM1, GRIA4, GRPEL1, GSN, GSPT1, GSTP1, GTF2F2, GTF2I, GTF3A, GTF3C6, GYPC, GYS1, H1-10, H2AX, H2AZ1, H2AZ2, H3-3A, HAPLN1, HARS1, HAS2, HDDC2, HDGF, HDLBP, HECTD1, HES4, HES5, HES6, HIF1AN, HIKESHI, HINT1, HINT3, HLA-A, HLA-C, HMMR, HNRNPA2B1, HNRNPA3, HNRNPC, HNRNPDL, HNRNPF, HNRNPH3, HNRNPM, HNRNPR, HNRNPU, HOXA3, HOXA5, HOXA7, HOXA9, HOXB1, HOXB2, HOXB3, HOXB4, HOXB8, HOXB9, HOXC4, HOXC6, HOXC8, HOXC9, HSBP1, HSD17B4, HSDL2, ID1, ID2, ID3, ID4, IDH2, IDI1, IER5L, IFI16, IFITM2, IFITM3, IFT20, IFT22, IGDCC3, IGF2, IGF2BP2, IGF2BP3, IL17RD, IL18, IL6ST, ILF2, IMPA1, INTS13, IQGAP2, IREB2, IRX1, IRX2, IRX3, ISYNA1, ITGA8, ITGB1, ITM2A, ITM2B, ITM2C, ITPR1, ITPRID2, JAG1, JAKMIP2, JMJD8, JPT1, JPT2, KDM5A, KDR, KHSRP, KIAA0232, KLHDC8B, KLHL23, KLHL27, KLHL4, KMT2A, KMT2E, KMT5A, KRT10, KRT18, KRT19, KRT8, KRTCAP2, L1TD1, LAMB1, LAMB2, LAMC1, LAMP2, LAMTOR4, LAP3, LAPTM4A, LAPTM4B, LARP7, LATS2, LBR, LDHA, LDHB, LEF1, LFNG, LHFPL2, LHFPL6, LHX1, LIMCH1, LIMD2, LIX1, LIX1L, LMAN1, LMO4, LPIN2, LRCH2, LRIG3, LRP1, LRRC37B, LRRC59, LRRFIP1, LRRFIP2, LRRTM1, LSAMP, LSM2, LSM3, LSM4, LSM7, LSM8, LTA4H, LTAP1, LTBP4, LUC7L2, LUC7L3, LUM, MACROH2A1, MACROH2A2, MAD2L2, MAF1, MAGI2, MAGOH, MAML2, MAP1B, MAP2, MAP3K20, MAP4K4, MARCKS, MARCKSL1, MCM4, MCM7, MCTS1, MDH2, MDK, ME2, MEA1, MED10, MED20, MEGF10, MEIS1, MEIS2, MEIS3, MEOX1, MESD, MEST, METRN, METTL2A, METTL5, METTL9, MFAP2, MFGE8, MGAT4C, MGAT5, MGST1, MGST3, MICOS10, MIF, MLF2, MLLT11, MLLT3, MMAB, MMP2, MMRN1, MOB1B, MOB3B, MORF4L1, MOXD1, MRC2, MRPL1, MRPL12, MRPL13, MRPL14, MRPL15, MRPL19, MRPL2, MRPL27, MRPL3, MRPL30, MRPL33, MRPL35, MRPL36, MRPL41, MRPL51, MRPL52, MRPL57, MRPS12, MRPS15, MRPS16, MRPS21, MRPS23, MRPS24, MRPS34, MRPS6, MRPS7, MSH6, MSI2, MSMO1, MSN, MSRB2, MSX1, MT2A, MTCH2, MTDH, MTIF3, MTPN, MUSTN1, MVK, MXRA5, MXRA8, MYC, MYCN, MYEF2, MYL12A, MYL12B, MYL6, MYL6B, MYO10, NAA10, NAA38, NABP2, NAE1, NARS1, NASP, NAT14, NAV1, NBDY, NBN, NCAM1, NCAPD3, NCAPG, NDUFA1, NDUFA12, NDUFA13, NDUFA6, NDUFA7, NDUFAB1, NDUFAF3, NDUFAF8, NDUFB1, NDUFB10, NDUFB11, NDUFB2, NDUFB4, NDUFB7, NDUFB8, NDUFC1, NDUFC2, NDUFS1, NDUFS3, NDUFS5, NDUFS6, NDUFS8, NDUFV2, NECTIN1, NECTIN3, NEDD8, NEFL, NEFM, NEK3, NES, NFATC2IP, NGRN, NHP2, NHS, NICOL1, NID2, NIFK, NIN, NME1, NME4, NMU, NNAT, NOG, NOLC1, NOP10, NOP16, NOP56, NOTCH1, NOTCH2, NPC2, NPY, NR0B1, NR2F1, NR2F2, NR6A1, NRARP, NRIP1, NRP1, NRP2, NSA2, NSD3, NT5DC2, NTHL1, NTN1, NUB1, NUBP2, NUCKS1, NUDCD2, NUDT15, NUDT16L1, NUF2, NUP188, NUTF2, OAZ1, OCIAD1, ODC1, OGDH, OLFML3, ONECUT2, OSR1, OTUD7B, PA2G4, PAICS, PAIP2, PAK2, PALLD, PALM2AKAP2, PAM16, PAPOLA, PARK7, PAX2, PAX3, PAX6, PAX8, PAXX, PBX1, PCBD1, PCBP1, PCDH18, PCDH19, PCDH7, PCDH9, PCLAF, PCMTD2, PCNA, PCOLCE, PCSK5, PDAP1, PDCD5, PDE4DIP, PDGFRA, PDLIM1, PDLIM2, PDLIM5, PDPN, PDZRN4, PEA15, PEG10, PELI1, PERP, PFN2, PGAM1, PGP, PHAX, PHB1, PHB2, PHF5A, PHF6, PHGDH, PHLDA1, PHPT1, PIAS2, PIEZO2, PIGW, PIK3C2A, PIK3R1, PIK3R2, PIMREG, PIN1, PKDCC, PKM, PKP2, PKP4, PLAGL1, PLCE1, PLD5, PLEKHA4, PLEKHA5, PLXNA2, PNISR, POLD2, POLD3, POLR1F, POLR2F, POLR2G, POLR2J, POLR2K, POLR2L, POLR3GL, POLR3H, POMP, POP7, POR, POU3F2, POU3F3, PPA1, PPDPF, PPIA, PPIB, PPIG, PPIL1, PPM1G, PPP1CA, PPP1R14B, PPP2R2A, PPP2R5E, PRC1, PRCP, PRDX1, PRDX2, PRDX3, PRDX4, PRDX5, PRDX6, PRELID1, PRICKLE1, PRIM1, PRKAR1A, PRKDC, PRL, PRMT1, PROM1, PRSS23, PRTG, PRXL2A, PSAP, PSIP1, PSMA1, PSMA2, PSMA4, PSMA5, PSMA7, PSMB1, PSMB2, PSMB3, PSMB5, PSMB6, PSMB7, PSMC3, PSMC5, PSMD11, PSMD12, PSMD2, PSMD4, PSMD7, PSMD8, PSMG4, PTBP1, PTGES3, PTGIS, PTMS, PTN, PTPN11, PTPN13, PTPRA, PTPRF, PTPRG, PTPRZ1, PTRH2, PUF60, PUS7, PXDN, PYCR1, PYURF, QKI, QPRT, QSER1, RAB11A, RAB32, RAB34, RAB5A, RAC3, RAD21, RAI14, RAN, RANBP1, RANBP2, RANGAP1, RAP1B, RAP2B, RAPGEF2, RAPGEF5, RARB, RBM3, RBM8A, RBP1, RBPMS2, RBX1, RCHY1, RCN1, RCN2, RDH10, RDX, REC8, RELN, RER1, RERE, RESF1, RFC2, RFC4, RFTN1, RFX4, RGMA, RHEB, RHOA, RHOB, RHOBTB3, RHOQ, RHOU, RIPK1, RIPPLY1, RNASEH2B, RNASEH2C, RNASEK, RNF10, RNF130, RNF141, RNF150, RNF187, RNF24, RNF38, RNPS1, ROBO1, ROMO1, ROR2, RRBP1, RRM1, RRM2, RRP9, RSL24D1, RSPO3, RSRC2, RTCB, RTF1, RTN3, RTN4, RUNX1T1, RUVBL1, RUVBL2, RWDD4, SAE1, SALL1, SALL2, SALL4, SAP18, SAP30L, SARNP, SAT1, SCG5, SCP2, SCUBE3, SDC2, SDCBP, SDHC, SEC11A, SEC61B, SEC61G, SEC62, SELENOF, SELENOH, SELENON, SELENOS, SELENOW, SEM1, SEMA3A, SEMA3C, SEMA5A, SEMA6A, SEPTIN10, SEPTIN11, SEPTIN6, SEPTIN7, SERBP1, SERF2, SERINC3, SERINC5, SERP1, SERPINE2, SERPINF1, SERPINH1, SESN3, SET, SF3A3, SF3B5, SF3B6, SFPQ, SFRP1, SFRP2, SFT2D1, SHISA2, SHISA5, SHISAL2B, SHROOM3, SINHCAF, SIVA1, SIX1, SKA2, SKAP2, SKI, SKP1, SLAIN1, SLC2A1, SLC2A3, SLC38A6, SLC39A6, SLC4A8, SLC5A3, SLC6A8, SLC7A8, SLIRP, SLIT2, SLITRK4, SLTM, SMARCA5, SMARCB1, SMDT1, SMS, SNCG, SNF8, SNRNP70, SNRPA1, SNRPB, SNRPB2, SNRPD1, SNRPD2, SNRPE, SNRPF, SNRPG, SNRPN, SNU13, SNX17, SNX3, SON, SORD, SOX1, SOX11, SOX2, SOX4, SP5, SPAG16, SPAG9, SPARC, SPATA13, SPC25, SPCS2, SPHK1, SPIN4, SPINT2, SPON1, SPPL2B, SPPL3, SPRY1, SPTBN1, SPTSSA, SQLE, SREBF2, SRGAP1, SRGAP3, SRI, SRM, SRP14, SRP72, SRP9, SRRM1, SRRT, SRSF1, SRSF2, SRSF3, SRSF5, SRSF7, SRSF9, SSB, SSBP1, SSNA1, SSPN, SSR2, SSR3, SSR4, SST, SSTR2, SSU72, ST6GAL1, ST6GALNAC3, STAG2, STARD10, STIP1, STMN1, STOML2, STOX1, STRA6, STRADB, STRBP, SUB1, SUCLG1, SUCO, SULF1, SUMO1, SUMO2, SUPT16H, SUPT6H, SURF2, SV2A, SVEP1, SVIL, SYNE2, SYT10, SYT6, TAX1BP1, TBCA, TCEAL7, TCEAL8, TCF12, TCF15, TCF4, TCHP, TCP1, TECR, TENM4, TERF2IP, TESK1, TFAM, TFDP2, TFPI, TGFBI, TGIF2, THOC2, THY1, TIMCC, TIMM13, TIMM17A, TIMM50, TIMM8B, TIMP1, TIMP3, TKT, TLE4, TM7SF2, TMA16, TMA7, TMBIM6, TMCO1, TMED10, TMED7, TMEFF1, TMEM106C, TMEM123, TMEM126A, TMEM132B, TMEM132C, TMEM14C, TMEM160, TMEM165, TMEM167A, TMEM256, TMEM38B, TMEM45A, TMEM47, TMEM50A, TMEM88, TMEM97, TMPO, TMSB10, TMSB15A, TMX1, TMX4, TNIK, TNMD, TNNT1, TNPO1, TOMM20, TOMM40, TOMM5, TOMM7, TOX3, TP53I3, TPBG, TPGS2, TPI1, TPM1, TPM2, TPM3, TPM4, TPP2, TPX2, TRAM1, TRAM1L1, TRAPPC1, TRAPPC2L, TRAPPC5, TRIAP1, TRIL, TRIM21, TRIM5, TRIR, TRMT10B, TRMT112, TRMT5, TSC22D3, TSG101, TSLIG2, TSLIG3B, TSPAN13, TSPAN18, TSPAN3, TSPAN5, TSPAN6, TTC21B, TTLL7, TTN, TTYH1, TUBA1A, TUBA1B, TUBB, TUBB2B, TUBB3, TUBB4B, TUBG1, TUSC3, TWIST1, TXN, TXNDC17, TXNIP, TXNL4A, TYMS, TYW3, U2SURP, UBAP2L, UBB, UBC, UBFD1, UBL5, UBTF, UCHL1, UCK1, UFD1, UFSP2, UGT8, UHRF1, UNC5C, UPF3A, UQCR10, UQCRC1, UQCRC2, UQCRQ, URAD, URM1, USP53, UTRN, VAT1, VCAN, VCL, VDAC1, VDAC3, VEGFA, VIM, VPS8, WAPL, WDR82, WDR83OS, WFDC2, WIPI2, WLS, WNT1, WNT3A, WNT4, WNT5A, WSB1, WTAP, WTIP, WWC2, XRCC5, XRCC6, XRN2, YAE1, YARS1, YBX1, YBX3, YIF1A, YWHAB, YWHAE, YWHAG, YWHAQ, YWHAZ, ZBED1, ZBTB16, ZBTB38, ZC3H18, ZCCHC10, ZCRB1, ZEB2, ZFAND3, ZFAND5, ZFHX4, ZFP36L1, ZFP36L2, ZIC1, ZIC2, ZIC4, ZNF24, ZNF326, ZNF480, ZNF503, ZNF564, ZNF593, ZNF609, ZNF704, ZRANB2, ZWINT

Column: 41556_2024_1487_MOESM4_ESM.xlsx-S4-gene
Genes (131): ABRACL, AK4, ARID3A, ARL4A, ARL4C, ASRGL1, ASS1, AUTS2, BASP1, BBLN, BLOC1S2, BNIP3, C3orf52, CA4, CD59, CDH6, CDX2, CLU, CNP, CNPY2, COA4, CRABP1, DLL1, DLL3, DRAXIN, DST, EIF3M, EIF5A, ELAVL3, FABP5, FABP7, FAM162A, FAM181A, FGFBP3, FOXB1, FOXD3, FZD10, GADD45G, GREB1L, HAS2, HES5, HES6, HNRNPM, HOXA10, HOXA9, HOXB2, HOXB3, HOXB4, HOXC10, HOXC4, HOXC6, HOXC8, HOXC9, ID3, IGF2, IL17RD, KLHL24, LDHA, LRP2, MAP2K6, MEF2C, MEIS3, METRN, MGST1, MLLT3, MUSTN1, NCAM1, NEFM, NEUROD4, NEUROG2, NHLH1, NR2F1, NR2F2, NRIP1, OLIG3, ONECUT1, ONECUT2, P4HA1, PAX3, PAX6, PDPN, PGK1, PKDCC, PLCG2, PLEKHA5, PLP1, POU3F1, PRSS23, PSTPIP1, PTN, PTPRZ1, RAB38, RAPGEF5, RASGEF1B, RCN2, RGS16, RHOB, SALL1, SALL4, SAT1, SCUBE2, SECISBP2, SEMA3A, SFRP2, SLC2A1, SLC2A3, SLC38A2, SNAI2, SNCG, SNRPN, SOX11, SOX9, SPON1, SPRY1, SPRY2, SSBP2, SSTR2, STMN2, TAGLN3, TFAP2B, TMEFF1, TPM2, TUBB3, URAD, USP18, USP33, WNT5A, WSB1, YIPF4, ZCCHC17, ZIC2

Column: 41556_2024_1487_MOESM4_ESM.xlsx-S5-gene
Genes (139): ADRA2C, AKAP12, AMOT, ARID1A, ARL4A, ARL4C, BNIP3, BOC, CADM1, CCBE1, CDH11, CELF2, CLNS1A, CNKSR3, COL1A2, COL5A2, COLEC12, COX17, CRABP2, CTSZ, DCX, DHPS, DNAJC5B, DRAXIN, DST, DUSP6, EBF2, EGR1, EIF3E, EIF4A2, ENO1, EPHA4, FABP5, FAM162A, FAP, FDFT1, FGF18, FLRT2, FLRT3, FMOD, FNDC5, FOXB1, FOXC1, FOXC2, FOXD1, FST, GAS1, GMDS, GNAS, GNB1, GNG11, GPC3, GPI, GSTA4, GYPC, HNRNPAB, HNRNPM, HOXB3, HOXB4, HOXB9, HOXC8, ID2, IGF2, ITM2C, KDR, KLHL4, LDHA, LOX, MEGF10, MEST, MGST1, MIF, MLLT3, MOXD1, MSX1, MUSTN1, MYC, NAV1, NECTIN1, NECTIN3, NEFM, NKD1, NR2F1, NRP2, ODC1, OSBPL11, P4HA1, PAXBP1, PBX1, PCDH9, PDGFRA, PDIA6, PGAM1, PGK1, PLCG2, PLOD2, POU4F1, PSMA5, PTN, PUM1, RBMS1, RIPPLY1, RSPO3, RYK, SACS, SALL1, SAT1, SCD, SCX, SEMA5A, SEMA6A, SF3B6, SFRP1, SFRP2, SKAP2, SLC2A1, SNCG, SNRPB2, SP5, SPARC, SPTSSB, SULF1, TCF15, TLE1, TMSB4X, TNMD, TPI1, TPM1, TUBB3, TWIST1, TXN, TXNIP, UBB, UNCX, WSB1, ZFP36L1, ZFP36L2, ZIC2, ZNF503
